Paper: PMC9207300
Source: Rummagene, which extracts columns of genes from supplementary tables. Genes are given as human symbols even where the study used another organism, and not in the table's order.

Column: mmc9.xlsx-Ligand_Receptor_Pair-Receptor_ApprovedSymbol
Genes (150): ABCA1 ACKR5 ACVR1 ACVRL1 ADCY8 ADCYAP1R1 ADIPOR1 ADIPOR2 ALK AQP6 ASGR1 AXL C5AR1 CACNA1C CALCR CALCRL CAV1 CD109 CD36 CD40 CD44 CD47 CD74 CD79A CD93 CDH10 CHRM3 CNGA2 CNTN1 COL13A1 CRHR1 CXCR1 CXCR4 DDR1 DDR2 EGFR ENG EPHB2 ERBB2 ERBB4 ESAM FAS FLT4 FPR2 GLP1R GLP2R GP6 GPC1 GPC4 GRM3 GRM4 GRM5 GRM7 HMMR HTR2C IGF1R IL17RC INSR ITGA1 ITGA11 ITGA2 ITGA2B ITGA3 ITGA4 ITGA5 ITGA6 ITGA7 ITGA8 ITGA9 ITGAD ITGAM ITGAV ITGB1 ITGB2 ITGB3 ITGB4 ITGB5 ITGB6 ITGB7 ITGB8 KCNN4 KCNQ1 KCNQ3 KCNQ5 KDR LRP1 LRP5 LTBR MAG MIP MRGPRX2 MYLK MYLK2 NCSTN NGFR NOTCH1 NOTCH2 NOTCH3 NOTCH4 NT5E OPRM1 PDE1A PDE1B PDE1C PLAUR PLPP6 PLXNB2 PTH2R PTPRA PTPRB PTPRS PTPRZ1 RAMP2 ROBO4 RPSA S1PR1 SCARB1 SCN10A SCN4A SCTR SDC1 SDC2 SDC3 SDC4 SELE SELL SELP SLC45A3 SLC5A11 TGFBR1 TGFBR2 TGFBR3 TLR1 TLR2 TLR4 TLR7 TLR9 TMPRSS6 TNFRSF11B TNFRSF12A TNFRSF1A TNFRSF1B TNFRSF21 TNFRSF25 TRAF2 TRPC3 TRPC5 TSHR TYRO3 VIPR1
